Gene lists read by software from the paper's tables and supplementary files (Rummagene). Names were converted to human gene symbols, whatever the organism studied; row order is not kept.

Genes (20): ACLY, ACTN4, ATP5F1B, CAPG, DSG3, EPPK1, GSN, H2BC3, HNRNPC, HSPB1, LGALS7, PARP1, PKP1, PLP2, SERPINB3, SERPINB4, SFN, TGM1, TUBA1A, TYMP
Column: 12035_2020_Article_2057.nxml--Gene_name
Caption: (Fig. S6a). Futhermore, LC-MS analysis revealed that mutated FABP7 could not bind ACLY (Table **3**)  Proteins interacted with FLAG-human FABP7wt and without FLAG-human FABP7mut from HEK293 cellsPKP1LGALS7EPPK1SERPINB3SERPINB4ACTN4HNRNPCATP5BTUBA1AHIST1H2BBHSPB1SFNPLP2PARP1GSNTGM1CAPGACLYTYMPDSG3

Paper: PMC7541391
